Source: Rummagene, which extracts columns of genes from supplementary tables. Genes are given as human symbols even where the study used another organism, and not in the table's order.

Genes (25): PTMS, DDAH2, AAMDC, CST3, SLIT2, MAP4, QNG1, SOD3, HCFC1, TPD52L1, PTPRD, WFS1, PLCD1, ADIRF, ISOC1, SNCG, TNXB, ODAD4, TLN2, LSM6, CPNE1, PSMD10, NEK3, ERAP1, HDGFL2
Column: jcm-08-00517.nxml--Gene_ID
Caption: of which 34 were significantly differentially expressed between BAV and TAV patients (Figure 1A, **Table 1**)  Proteins differentially (fold decrease/increase > ±1.3)) and significantly (p < 0.05) expressed in coarcted aorta from neonatal BAV patients compared to neonatal TAV patientsTAVPTMShCG_2014768ADIRFNEK3PTPRDTNXBTTC25-ISOC1HCFC1SNCGTPD52L1MAP4WFS1FLJ20701TLN2ARTS-1PLCD1PSMD10CPNE1AAMDCDDAH2C9orf64CST3HDGFRP2LSM6SLIT2SOD3TNCEMILIN1

Paper: PMC6518196
